Paper: PMC4342046
Gene lists read by software from the paper's tables and supplementary files (Rummagene). Names were converted to human gene symbols, whatever the organism studied; row order is not kept.

Column: v1.xml-Table_1-Gene_symbol
Genes (9): ACTB, BAX, MDM2, GADD45B, BBC3, PMAIP1, TP53, CDKN1A, SFN
